Source: Rummagene, which extracts columns of genes from supplementary tables. Genes are given as human symbols even where the study used another organism, and not in the table's order.

Genes (5): TRIO, C1R, GYPA, GPR61, MMP19
Column: VB-22-0016.nxml--Gene
Caption: disease, we mined the WGS data from three family members (p2, p3, and p6, **Table 1**)  Identification of four rare and one aneurysm-associated gene variant in MFS family members with aortopathy. Interesting variants identified in family members with aortopathy (gray), when compared to family members without aortopathy, yet all harboring the same FBN1 variantGPR61GYPATRIOMMP19C1R

Paper: PMC9782404
